Paper: PMC8323949 (part 7 of 9)
Gene lists read by software from the paper's tables and supplementary files (Rummagene). Names were converted to human gene symbols, whatever the organism studied; row order is not kept.

Column: pcbi.1009228.s007.xlsx-HNSCC_ALL_exceptLN-X9; pcbi.1009228.s007.xlsx-X9-Unnamed_0
Genes (1338): SLC2A13, EFEMP1, TRIM32, FKBP8, TMEM14C, ADH1B, PTGFR, PTEN, CDC14B, ITM2A, NTRK2, ANXA6, WBP1L, ZDHHC9, MTMR11, PCDH18, ABCA6, CALCOCO2, ZNF568, IFITM2, OSBPL1A, DCLK1, PRKG1, PTGS2, FMO2, PCSK5, MATN2, ADAMTS2, RPS12, PRAF2, SERPING1, OAF, C1orf21, NTM, REV3L, CLTA, PTPRM, NFATC4, RASSF4, SEC24D, ZBTB20, SQSTM1, CTSO, CYP1B1, MN1, FREM1, COL4A4, CALHM2, SOD2, ISM1, GLIPR2, DNAJB4, LUM, SESN1, OSR1, TBC1D2B, RAB34, RPS24, PCDH9, RET, VEGFB, RAB31, FGF10, C6orf120, KDELR2, EIF4EBP2, PLXDC1, ALDH2, C6orf89, CD99, OGN, PTPRG, SNTB1, VAMP5, EFHD1, RBM3, PAX3, AXL, BEX4, GREM1, LGALS3, RECK, CAVIN3, RGN, VKORC1, SMARCA1, CERS2, SPRY2, ERRFI1, ARRDC3, EFEMP2, TCEA3, KANSL1L, RPL9, FAP, CELF2, MXRA8, CMYA5, COL12A1, RTL8C, EIF3F, ZNF880, TMEM248, ALDH1A1, MGP, CD276, RAB3IL1, GLIS3, FAM13A, RUFY3, NEK9, CERCAM, MYOC, NFKBIZ, TMX3, STMN3, PLSCR4, MAP1A, RPL10, GPNMB, FUNDC2, PI16, LAMB2, CNN3, CXCL14, EGR2, LAPTM4A, CAT, TCF4, EPB41L2, DRAM1, DCHS1, ID3, ELN, DLST, TMOD1, MITF, NLGN1, FLRT2, AASS, ARHGAP12, DPT, SLC2A10, RUNX1, GSTM5, ALDH6A1, GSN, RPL22, EPHA3, CAB39L, ATL1, NID1, PROS1, NOX4, SAV1, MBNL2, ACACB, CAPN5, RGS11, RMDN2, CD63, PTGIR, PENK, LASP1, GNG12, PCDHB16, RPSA, ANO6, MICU1, HAS2, LSP1, NYNRIN, ABCC9, PLD1, RPL28, TMEM109, WASL, PDE4DIP, BICC1, PCMTD1, COMP, CFAP69, WSB1, APOL3, ABCA10, CCDC80, KCNK15, ITIH5, PTGDS, SH3D19, MFGE8, GPX4, NEGR1, BEX3, ZEB2, IFFO1, ABTB2, C1RL, CLIC2, GASK1B, PTGER3, RNH1, FAM162B, TULP3, TMEM47, CTHRC1, SLC38A10, ERGIC1, DIO2, OSBPL5, ITGA8, ANGPTL2, VSTM4, TMEM35B, CRTAP, PSD3, AMT, HAAO, IGF1R, IRF1, NPDC1, ROR2, PRRX1, ARHGAP6, GADD45B, MMP19, PALMD, SPART, PDE1A, MYL9, CYP4X1, TSC22D1, NR1H3, LDB2, SOCS2, NRK, NTAN1, CALCRL, PCDHGB7, ADCYAP1R1, COL15A1, RGL1, PRDM5, DNAJC1, PTGFRN, ZEB1, CEBPD, LIFR, TMT1A, NISCH, CTSL, CXCL1, USP53, HEPH, PNRC1, GPRC5A, APOL4, TUBB, EMP1, SETBP1, SLC1A7, TMEM43, MEIS2, RPL29, SYNE1, IQCN, RPL17, CYP27A1, NHSL2, RGS16, TNFAIP6, SH3PXD2B, MAN1A1, LGR5, CDC42EP2, TMEM150C, UACA, SLC43A1, TTLL3, CFB, MMP2, CD34, DDAH2, PRDX6, CEP112, PTN, LOXL1, APP, FAM174B, ARAP1, SNX21, MXRA5, NBL1, EIF4A2, COL5A1, VPS13B, ADH1C, SIDT2, WLS, ZNF83, NBPF9, INSR, AKAP12, FLT3LG, LGALS3BP, BNC2, CPXM1, GALNT10, CREB3L2, PAPSS2, LTBP3, NUPR1, SLC39A14, LRRC32, SYTL4, NID2, AMOTL1, PRELP, GOLIM4, GALNT11, MRAS, CXCL12, FOS, COL8A1, LRRC17, TNFAIP2, ADGRL2, GPX3, MEOX2, SCARA5, FCGRT, ROBO3, XPNPEP2, RPS8, SNCAIP, MAP2K6, TNFRSF14, ITGBL1, ARMCX2, NCKAP5L, IGF2, PCDHGC3, CEP85L, RPL12, SLC19A2, ALDH1A3, FOXN3, AOX1, ZC3H7B, TMBIM4, FERMT2, FAM168A, VEGFD, KCNK2, PARD3B, CDADC1, MEDAG, TNXB, CUTC, SMPDL3A, LIMA1, TMEM59, FN1, SLIT3, RPL26, COL1A1, RPS28, RND3, TGFB1I1, DIP2C, PRNP, ANOS1, VAT1, NFIC, FIBIN, PLA2G2A, COL5A2, PALM, LGALS1, TNFSF12, COL4A1, PHC2, SPATA6, CTSF, FAM171B, SMOC2, ACOX2, TPST1, TFPI, STARD9, LPAR1, PCSK1, LHFPL6, ST13, TACC1, CPED1, MID1, PTTG1IP, NBPF11, FMOD, RIPOR3, SSH2, CNPY4, FAM8A1, REEP2, IL6ST, NTN4, ANGPTL7, PTPN12, MFSD1, ZNF521, PLPP3, THNSL2, HMGCLL1, PREX2, ST6GALNAC6, EBF1, MAML2, PER3, PLTP, COL1A2, LAMC1, SERINC1, ZNF385D, FNDC1, FZD4, C1S, TMEM115, PTPRS, FAM180B, MT2A, CNRIP1, ABCA1, MBD5, POLR2M, P4HA2, TCF12, FBN1, LTBP4, BST1, ENPP2, RCN1, RPS4X, ANPEP, RPL39, CNOT12, IL6, CYGB, CALD1, PAM, CDO1, ADH5, PDGFRA, H6PD, CYP2U1, MT1M, FUCA2, FBLN2, HMCN1, SLC39A8, ZNF460, TMX4, GSC, FKBP7, MLH3, ESR1, SOBP, PCOLCE2, LRFN5, UAP1, TGFBR3, TLN2, BBS4, NBPF1, DNM1, C7, MARCKS, MRC2, APCDD1, GAS6, HSPA1B, HSPA1A, CLU, SLC9A9, COL6A6, F2R, PSAP, SZT2, SCN7A, ADGRB3, CDC42EP4, JUN, ADAMTS1, PRICKLE1, ENPEP, MTERF4, IL16, ROR1, COL6A3, EVC2, COX7A1, RERE, ADD3, OSBPL9, ABCA8, PEBP1, WWTR1, SPARC, CPQ, EIF1B, RHOBTB3, COL4A2, CDKN1C, SELENOP, SMG6, TMBIM1, F3, CPEB1, MAPK3, SNED1, MEIS1, RPL32, BMPER, HSD17B14, C2, CCPG1, SFRP4, CDH11, CALCOCO1, TLR4, ST3GAL4, TCEAL9, GGT5, IRS1, KIRREL1, CSF1, ACSS3, C12orf57, ANG, CEBPB, VIT, CRAT, BMP5, ARHGAP42, LARP6, ARHGEF40, ANK2, IER2, IFITM3, GUCY1A1, PTPN9, ABLIM1, LOX, EPB41L3, SEC31A, VIM, DLC1, LONRF3, SERINC3, MAP1LC3A, FAT4, JAM3, CCL2, PLXNC1, COL6A1, HNRNPDL, SGCE, BGN, PRG4, GYPC, CAMK1, ADAMTSL1, ECM1, TSHZ3, COLGALT2, CLEC3B, LPP, HDAC7, ABCA9, WIPI1, TSPAN4, COLEC12, ZBTB4, ATP6V0A1, RAMP2, RNASE4, HSD17B11, ASPH, THY1, DDX17, SLC22A17, CLDN12, DENND2B, AHNAK, TBX15, ESD, CFD, RUSC2, ANGPT1, NDRG2, HTRA1, HGF, NGFR, PARVA, TSPAN3, GLMP, RARRES1, MYLIP, MT1A, HSPG2, GABARAP, PNRC2, EID1, RPS3A, TFE3, DIRAS3, LDLRAD3, ADCY3, FILIP1L, FAM20A, EMILIN1, TXLNA, LAMC3, SLC66A3, GAB2, ADGRD1, MME, GFRA1, THBS4, CITED2, RPS13, CES1, TSHZ2, ZNF438, FAM13C, ABI3BP, RPS23, KANK2, SPOCK1, ABLIM3, SFT2D2, PRRX2, GLT8D1, MGST1, HAND2, COL16A1, GNPTG, RPL7A, PER1, ETV1, NAP1L1, CCDC152, VCAM1, MYO15B, PNISR, BMP4, FOXP2, SCUBE2, RPL37A, IFT52, FMO1, ZBTB16, THBS1, TENM1, BOC, GEM, GNG11, RHOJ, MAP1B, COL14A1, GINM1, CRYBG3, SCP2, RASL12, OAT, MAGEH1, CLMP, MASP1, EIF3L, NFIB, GPX8, SLIT2, GDF15, SSPN, RPS17, GAS7, MAP4, FYCO1, SYNGR1, SCPEP1, MFAP5, ARID5B, FES, F13A1, CRABP2, PLPP1, FGFR1, ARPC4-TTLL3, ADM, DDR2, S100A13, AFF1, LRRN3, ATP6AP2, MTCH1, SAMD4A, SGCB, HLF, MOB3B, AKR1B1, JAM2, MAFB, MRFAP1, JMJD1C, SCARA3, GLUL, BEST1, TENT5A, COL3A1, FAM114A1, SYNE3, ARHGAP20, ME3, CD81, TMEM45A, MT1X, TGM2, YPEL2, MAMDC2, GPC6, VASN, TRIM23, TIMP2, C1R, FUT8, TPBG, PEAR1, BMP1, ANKRD35, RFTN2, PTGIS, TWIST1, ARHGEF10, TMEM98, MAN1C1, OLFML2B, PHLDB1, CSGALNACT1, TRIL, IGFBP5, RNF146, SPSB2, SELENBP1, KIAA1755, SASH1, RPL11, PEG3, SERPINA5, SLC16A2, TWSG1, F10, CYB5A, OMD, TUB, EPM2AIP1, SDC2, DPYD, IGFBP6, CYBRD1, TOMM7, SUSD2, ZNF302, PHF3, CHPT1, MTARC2, RASA3, PRICKLE2, TIMP1, LRP1, SIX5, HIPK3, PDZRN3, LAMA2, XG, ABL1, ZNF532, TNS2, PLAAT4, BACE1, LTBP2, KLF9, RUNX1T1, TMEM176A, UBE2E2, TLE2, CYSTM1, ASB13, PKIG, CYP7B1, MYADM, HDAC5, RNF24, FRMD6, COL6A2, AEBP1, TPT1, NAALADL2, PGR, H2AJ, ADH1A, TGFBR2, CCNI, RPS15A, PCDHGB6, SPON1, TRANK1, COL8A2, PID1, IL33, CMTM3, KCNT2, CD99L2, LDOC1, SFRP2, NXPH3, CNKSR2, TCF7L1, OSR2, SMIM7, ARL6IP5, CTSK, MICOS10-NBL1, CLIP3, S100A4, DDX39B, FGL2, MAP3K12, RBP5, QKI, MRNIP, SNAI1, PTCH2, ZNF32, DTWD1, CRYL1, LPL, IFRD1, TSPAN8, SPRY4, SAMHD1, BTG2, ID2, RPSA2, PPIC, PLXDC2, MUSK, TUBB2B, IFNGR1, CAVIN1, ADD1, PDGFRL, EPHX1, UGGT2, MPZL1, GRAMD2B, RPL13A, VCAN, SEMA5A, PIP4P2, TSPAN11, LHX8, NFIL3, NOD1, CP, AGPAT4, TRAM1, PBX1, SATB2, CHRDL1, GAS1, ACVR1, SDF4, ETV5, NRP1, NFIX, PHYKPL, LXN, FSTL1, FOXO3, PGLS, MTUS1, EGR3, IGSF10, RPL14, FAM110B, ZC2HC1A, TMEM119, TPM2, LRRK1, GABARAPL1, NPC2, SGCD, FHOD3, ECHDC2, SEPTIN10, C4A, NNMT, ACAA2, PEA15, MOCS1, SPCS1, TGFB3, WASF3, CREBBP, DHRS3, CRY2, NCOR2, PLEKHA6, RORA, CAPN6, PRRT2, RPL30, ABHD14A, PLBD1, ST3GAL3, RPS10, SEPTIN11, AFF4, CCDC71L, NR2F2, INMT, HECTD2, PDK4, STEAP1, SELENOF, PLD3, DPYSL3, LATS2, TIMP3, ABRAXAS1, CDK14, ARL1, FAIM2, GPC4, RHOA, AMPH, ITGA11, PDGFD, CHST14, ZFP36, LEPROT, GOLM2, FGF7, EBF2, SRRM2, PDE10A, GDF10, PCSK6, CIRBP, SETD7, FNIP1, C3, EML1, ISLR, KCTD12, CYP4B1, TNNT3, GLT8D2, GABBR1, ROBO1, EEA1, ZFHX4, BCL2, KIAA1328, PLEKHH2, PTPRU, FBLN1, FLCN, ANTXR2, RPL19, CPZ, KIAA0930, RASL11A, CBX7, CHMP5, RIMKLB, ITSN1, GBP2, NBPF10, SHOX2, PTGS1, MAN2B2, AMOTL2, RHOBTB2, ARHGAP21, WDR19, PAPLN, SERPINH1, MARCHF3, CLEC14A, ZNF25, SULF1, FAM171A1, CCN5, LAMB1, THBS3, CLSTN3, SLC35G2, CD302, ICAM1, CLEC11A, PDE5A, FLNC, CXCL2, RIN2, NEU1, SPSB1, FXYD1, ADAMTS5, CRYAB, PGRMC1, IGF1, SSBP2, TXLNB, NOP53, TMEM204, MGRN1, RIPOR1, SNX9, HSD11B1, NBPF15, EPDR1, TENM4, TMEM135, PGF, THBS2, STING1, RNF130, ATF7, RARRES2, ZNF512, NDNF, SPARCL1, NT5E, ARNT, CLCN6, IER3, SFRP1, HSPB8, IL11RA, SVEP1, TCEAL3, DYNC2LI1, A2M, LEPR, LSAMP, LRIG3, PIK3R1, TUBA1A, TCN2, ANGPTL1, PHETA2, HSPB2, STXBP6, IDUA, ITM2B, BCL6, MFAP4, IL15RA, DDAH1, CAMK2D, TRIM22, TCTN1, KCNJ8, EZH1, NAALAD2, SECISBP2L, DAB2, SERPINF1, FHL1, GALNT16, SCCPDH, ARHGAP24, ADAMTS12, SELENOM, RPL24, TM2D1, EGR1, PMP22, NBPF14, RAI2, SRPX, FXYD6, CBLB, GSTT1, RGMA, IGFBP7, EMP2, CREBRF, ARHGAP33, SOCS3, LMO3, NOVA1, CDC42BPA, PSKH1, EFNA5, ZHX2, GANAB, ADGRA2, KDELR1, ANTXR1, PODN, TWIST2, FKBP9, IGFBP4, HSPB6, IL34, ARRB1, LRP6, DAAM2, RGMB, RPS9, NR4A1, IGDCC4, SYBU, PCOLCE, PAPPA, FKBP10, STX12, RAB23, NEXN, APBB1, EBF3, SLC40A1, IFNGR2, EGFR, HYI, GPRASP1, GSTM2, EEIG2, GFPT2, AGO3, ZNF423, FNDC3A, CNTFR, MFAP2, HEXB, SOD3, NOTCH2, COCH, NUMA1, GRK5, OLFML1, CREG1, MMP14, GAB1, PXK, HEXA, SPRY1, CTTN, PDGFRB, CCN2, IFT140, ADAMTSL4, SAT2, CFH, ASPN, TXNIP, PLBD2, CHI3L1, RACK1, PDLIM2, A4GALT, ARF4, GOLM1, GABARAPL2, CCDC74A, COL21A1, CTDSP2, RCN3, WNT5B, LMF1, GNS, RRBP1, MPDZ, TIMP4, TK2, CST3, FBLN5, SH3BGRL, FBXL7, FOSB, EPS15, DCN, FIS1, SLC43A3, GULP1, SEPTIN8, CALU, PLAGL1, TRIO, NECTIN3, ATN1, C1QTNF7, ARHGEF26, ZBED6, UTRN, TRIM9, AP3S1, CRTC3, S1PR2, TPPP3, OLFML3, RSPO3, FAXDC2, RBPMS, ECM2, SHISA9, PXDC1, FHL2, SERPINA3, AGT, SORBS3, PLPP7, SRPX2, CCN1, LENG8, CHD9, EEF2, BTBD3, LAMA4, SESN3, CAMLG, LRRK2, STARD13, FAM20C, STEAP2, TMEM176B, SPON2, ACVRL1, ZCCHC24, DYNC2H1, TNS1, MDK, CD248, RASD1, ASAP3, CHRD, CILP, ACVR2A, SLC25A6, BMPR1A, C6, GPC3, SH3BP5, HNMT, GLI3, PLPPR2, EMP3, RPS5, KITLG, SSC5D, C4B, BMERB1, NFIA, ZFAND5, SUMF1, CADM3, ZNF358, JAZF1, DPYSL2, TRIP10, CRISPLD2, SESTD1, DOCK4, BDH2, RPLP2, ZNF181, LIMCH1, GADD45G, SERPINE2, CD40, CYTH3, STAT6, CIMAP1B, LRRC49, NR2F1, EDNRB, NDN, STOM, ARMCX1, NUCB1, KLHL13, MRGPRF, HTRA3, SPTBN1, FUOM, ZNF106, ENG, TMEM100, AZI2, KLF4, PALLD, SLC2A3, SLC35F6, KCTD3, SSR2, TCF7L2, ZNF280D, TNFSF13B, ANXA5, PLAC9, ABHD14B, TCEAL7, ATF3, CMKLR1, PKD1, ADAMTSL3, AHI1, P3H3, ASS1, TBC1D16, CPXM2, EPS8, TRIM2, LVRN, RBMS3, FILIP1, PRR16, ADAM33, HSPA12B, TMEM59L, TPCN1, PLEKHF1, APOD, BTBD19, ARHGAP10, AR

Column: pcbi.1009228.s007.xlsx-HNSCC_ALL_exceptLN-X10; pcbi.1009228.s007.xlsx-X10-Unnamed_0
Genes (999): GADD45G, RAMP1, ACTA2, SDC2, ASAH1, FGF13, HNMT, EDIL3, SH3KBP1, CPED1, NR2F2, TTLL7, OR51E1, MAPRE2, GRIP2, MPDZ, PRRX1, IER2, MRTFB, ESD, ID1, ALPK3, MT1A, LIMS2, EPOR, UGCG, CPM, SEPTIN5, DACT3, EDNRB, NRP1, SLC44A2, MAP1LC3A, COBLL1, PCP4L1, CDKN1A, TCF4, RERGL, ECRG4, CYTH3, CHD1, ASB2, NIBAN1, HEXIM1, NFIB, HSPB7, RHOB, TMEM108, ADAM33, MAML2, GLDN, NR4A1, ATP1B2, TLN1, GRID1, RASL12, EHD2, ITPR1, WDR1, ZNF331, EZH1, PLCB4, DDR2, CRISPLD2, SMIM3, HCFC1R1, BGN, ITGB1, STARD9, CITED2, PHLDB2, HMGCLL1, CYSTM1, CHURC1, CDH6, CSDC2, KCNA5, TBC1D1, PRKG1, VPS13D, TXLNA, PALLD, SGIP1, PPP1R14A, ARID5B, EBF2, TCF7L1, GGT5, NCKAP5, RSU1, NOLC1, LIN7A, PTN, ANXA6, LAMB2, SLC39A14, RAB11B, CLMN, ATN1, ITGA7, SVIL, TMEM47, SELENOW, SERPINH1, GNG11, OAZ2, RASSF3, CTSO, ILK, GP1BB, KLHL15, TSPAN2, ZYX, CD248, TMEM51, PHLDA2, FHL5, LOXL3, JUN, PYGM, ATP10A, ANGPT2, SUSD2, COX4I2, ARHGEF39, OLFML2B, PTEN, DTNA, RPL14, S1PR3, VCL, LHFPL6, SMTN, TP53INP2, CASQ2, BAG3, WASL, FAM168A, GPR20, SMIM10, FRMD4A, ADAMTS1, PPARGC1A, PPP1R15B, AKAP1, CAVIN3, ADGRA2, CSRP2, NPY1R, C1R, LURAP1L, EHD1, AGT, FADS3, OLFML1, EIF1B, A2M, SLMAP, CPEB4, TNS3, ZNF704, IRF1, MYLIP, TUBB4B, HRH2, MRFAP1, ARHGAP10, GPC6, COL4A1, CACNA1H, PRMT2IP, SERPING1, KLHL23, C12orf57, CXCL2, RTL8C, SEMA5B, HSPA2, PDK4, MAP1B, PPP1R12B, MUSTN1, MEF2C, CDK18, FZD10, CD59, RCAN2, TSPAN8, ARHGAP17, RPL7A, AEBP1, MYH11, PLXND1, ANGPT1, NXF1, PPT2, ARHGAP6, PLEKHA4, TSC22D1, MAT2A, ANGPTL4, ATP2B4, DCTN1, HSPB6, EMX2, COL6A1, TEAD3, PTK2, EPHA3, SOBP, ACHE, NR4A2, RPS4X, DLC1, INAFM1, PPP1CB, AKAP12, CRIM1, ROCK1, NOL3, EDNRA, PDE10A, SESN1, CPQ, ST6GALNAC6, AMPH, RERE, CST3, ZNF141, PABIR1, TPPP3, NRARP, DAPK3, DRD1, LAMA5, CYCS, RGMA, SORT1, CDKN2C, SRSF3, NDRG2, PAM, CLIP3, SYNE1, RHOQ, PIP5K1B, VCAM1, CDS2, GPX3, ITGB3, BMP5, GJA4, SERPINI1, KLF10, OLFML2A, DBNDD2, CAVIN1, MRGPRF, IL6, JADE1, GPR4, DDAH2, NAP1L1, SPEG, NCKAP5L, CRYAB, TPT1, MYLK, AOC3, MXRA8, MAP3K20, GBP2, INPP5A, CDC14B, DES, TAGLN, C1QTNF2, HGF, SPSB2, SQSTM1, SOX13, NOTCH3, RHOC, CAPZA2, HSPB8, PHLDB1, DDX17, PPP1R3C, TPCN1, ARLN, MGST3, CXCL12, GPBAR1, RIPK1, MAP2, SRL, H2AJ, ATP6AP2, ADIRF, MOCS1, ARHGEF17, TNFSF12, MYO1E, ZNF423, TCEAL2, CYP21A2, RBBP6, SLC25A3, PTPRG, NNMT, UTRN, ASPN, NFIA, RNF180, TPM1, TCEAL7, RASL11A, YPEL2, HES1, RPS5, ZC3H12A, RRAD, MYOM1, GSTT1, SNCG, GUCY1A1, IFRD1, HAAO, PDLIM5, UBA2, EIF4A2, EIF4A3, METTL15, GRK5, HSDL2, CBX7, ZFHX3, RASA3, DDIT4L, TGFB3, SPTB, LZTS2, SOCS2, LBH, RNF214, PLK2, FMO2, CAV2, PALM2AKAP2, MYADM, SH3RF3, ADRA2B, FXYD6, DCN, SUSD6, SELENBP1, NCALD, CCN1, TSPAN3, CRIP2, USP2, DDX39B, ANTXR1, IER3, FILIP1, ZBTB38, BRK1, STBD1, ENPP2, SAMHD1, CCDC3, RGS6, EGFLAM, MAGED2, MFAP4, GSN, NFKBIZ, FAM13C, PDE1A, FOXO3, RPS28, TCEAL3, AFF4, DMPK, KIAA0040, SORBS3, DPY19L2, CALU, CCNI, IFFO1, ARC, RPS12, RYR2, RNF24, FMOD, SERPINF1, PALD1, SLC7A2, PHACTR2, CIRBP, CALCOCO1, CCDC107, MIDN, PDLIM3, SCN3A, IRS1, ZNF10, ADAMTS10, TIMP1, POLR2M, RARRES2, TRAF5, CACNB2, BCAP29, NTN4, DYNC1I1, MSRB3, HIPK2, H2AX, CEBPD, RRAS, SLC2A4, HIPK3, HLX, NMNAT2, PLN, CCN2, HRC, FOS, KAT7, MICAL2, PPM1L, SACS, DTX3, PKIG, SLC25A25, PRUNE2, RNF152, APBB2, CSRNP1, MGP, SSBP2, HSPB2, PRMT9, RBPMS, RASGRP2, KLF9, ITIH3, PRELP, MEF2D, ZNF385D, RGS16, HNRNPH3, PDGFA, ESAM, EPN2, VEZF1, CAMK2G, DUSP26, VASN, EFEMP2, FHL1, SYNM, HNRNPU, ANK2, CRIP1, FABP4, GPRC5B, SPARC, RCSD1, EHBP1L1, FOXC1, CSF1, CFL2, CAP2, CSPG4, SPRY4, BTG2, CX3CL1, HIF1A, RASD1, ZNF460, PPP1R10, ENTPD3, ITGA1, RAB34, PI15, ACTN4, SYTL2, HS1BP3, SLC41A1, ATP5MC2, TIMP3, SRRM2, APLP2, RASSF4, ARHGAP29, NTRK3, RPL9, TGFB1I1, IGFBP5, CFAP36, PARVA, ELOVL5, FSTL3, THBS1, GABARAPL1, KITLG, KCNJ8, COL1A2, MT2A, ZBTB20, COL12A1, ASH1L, CCL8, DAAM2, IFITM3, NET1, MAP4, FBXO32, SPARCL1, NDN, SCN4B, SH3BGR, ARMCX1, HDAC5, PICALM, KANK2, IRAG1, C1S, CAND2, ATF4, RAB20, ARHGEF9, NID1, GALNT16, ECM2, ZNF34, PRDM16, KCNMB1, PDE5A, SMARCD3, SOCS3, NEURL1B, ACTN1, SLC8A1, ADAMTS4, B3GNT2, PDZRN3, EHD3, C11orf96, ACAN, CBX6, ZFP36, ID3, NACC2, TSPAN12, TRPV2, SEPTIN7, RBPMS2, CRHR2, ID4, ARHGAP1, CPE, EPS8, F10, CDC42EP4, CCR10, CBFA2T3, TCIM, MYL9, PHLDA1, UBXN1, SLIT3, GPAT2, FRY, MYOCD, ENDOD1, TACC1, RUSC2, IFITM2, IGF2, DENND3, FGF7, NTF3, GEM, RFTN2, CYP4X1, NPTN, BCOR, TCF7L2, ITM2C, CSRNP3, PDE1B, COL5A2, FLNC, GUCY1B1, RGS7BP, JAG1, CSRP1, SEMA4A, PRR16, PRX, FSTL1, BMERB1, NFIL3, COL18A1, TSPYL2, RPS13, DEPP1, MCAM, PKD1, RELL1, TESC, DKK3, ACTG2, ZNF25, RGS5, PARM1, GGTA1, LMOD1, SGCA, OPA3, REEP1, EGR3, PDLIM7, JUNB, ITFG2, SELENOP, TLE1, ZBTB16, ARHGEF2, MTUS1, TBX15, DYSF, ITIH5, HIGD1B, TUBA1A, CYP7B1, EFNA2, LGALS1, ENPEP, FOXF1, CENPO, ADAP2, INS-IGF2, PCDH18, TPM2, PACSIN2, MAP3K7CL, FGF1, ZBTB4, EFHD1, CKB, HACD1, JPH2, C1orf198, COX7A1, APBB1, ARHGEF7, MERTK, FCHSD2, DSTN, ZFAND5, WSB1, FRZB, AKAP6, COXFA4L2, S100A4, SBDS, FILIP1L, PBXIP1, IGFBP4, FARP1, COL14A1, LPP, TGFBI, OSBPL1A, GPRIN3, RBMS3, RAI2, SERINC3, NR4A3, PLPPR2, INSR, GAS6, ITGA8, CALHM2, FMO3, NDUFS2, DGKD, CRTC3, ELN, SEPTIN4, PELI2, ZEB2, ETS2, BCL9L, SLC40A1, TMEM38B, FKBP5, TRPC6, CHRD, ADCY5, MTHFD2, IQCK, PRKAR1A, SNTA1, LCLAT1, SLC38A11, CNN1, PCOLCE, TIMP4, ARHGAP42, KCNAB1, STK38L, REV3L, COL4A2, RUNX1T1, MT1M, SERINC1, AQP1, TOB2, PPP1R15A, BCL3, KALRN, OSBPL5, LAMA4, CNN3, PGF, SOD3, RASGEF1B, CABP1, ABHD2, MYO1B, L3MBTL4, C3orf70, SLC25A6, ATP1A2, ADAMTS15, HEPH, FLNA, C1QTNF1, SYNE3, DENND2B, FXYD1, ANGPTL1, C4B, SPRY2, SMOC2, NFASC, OAT, SERTAD3, MAP9, FOXS1, FOSL2, EPHA4, RNASE4, GUCY1A2, SNRK, PLCE1, CD151, SERTAD1, PRRC2A, NEXN, KLF11, SELENOM, STOM, PLEKHG3, ADCY3, FIS1, RGL3, AFAP1L2, NR3C2, SETBP1, C1orf54, JAM3, EMILIN1, RIPOR3, DCUN1D3, AHNAK, DLX2, NTRK2, SCHIP1, PHF13, RBM24, MYO1C, ARL5B, CACNB3, ADRA2A, EEF2, MICAL1, PDGFRB, CCDC102B, UBR1, PCSK7, PDE3A, PLPP3, PLEKHO1, CAB39L, BCAM, ACTC1, PNRC1, NDFIP1, ZNF532, TNS2, CNRIP1, TMEM120A, YBX3, MEOX2, HES4, TMEM109, TMOD1, TNS1, MAFF, ISYNA1, WFDC1, MPRIP, KCNE4, PEG3, ABTB1, ATP6V0A1, FERMT2, SEMA4C, LEPROT, EIF3K, ADAMTS9, KIAA1217, RERG, RABAC1, TBX2, MAP1A, CDKN1B, SOX5, RAB31, BCL2L1, PGM5, PPP1R12A, LARGE1, CCDC80, SLC22A3, PLS3, PJA2, DNAJB4, ITIH4, RASAL2, LRRC10B, ARMCX2, PLEKHG2, GJC1, NRIP2, ENAH, LDB3, CALD1, SYNPO2, ATF3, PER1, LTBP1, VIM, FN1, CLTCL1, HEYL, NECAB1, SLC38A2, TFPI, PEAR1, CAV1, PMP22, SYNPO, GLT8D2, FAM162B, RTL8B, DMD, TACC2, TRIP10, THBS3, CRTAP, RIPOR1, SYPL1, ERF, NUPR1, H1-0, CLIC4, NUCB1, LAMC1, SNTB1, ISLR, TINAGL1, DGKG, SATB2, NUDT4, POGZ, PCF11, AXL, GADD45B, HIP1, NFIC, RHOA, RARB, LSMEM1, EBF1, MFGE8, MYC, MEIS2, ANKRD10, PCDH1, PTP4A3, HSPG2, CACNA1C, MTARC2, COL3A1, ANO1, STARD13, DNAJB5, SLC2A3, KLHL21, BCL6, SLC25A4, MAFK, ARID5A, MXI1, TUBA1B, PELO, ELL2, RAB13, NFATC4, INPP4B, IRF8, GPRC5C, APOLD1, SRCAP, LGI4, RASSF1, ENO2, IGFBP7, CYB5R3, SORBS1, RNF122, MAMDC2, BRD2, TMEM204, BHLHE40, CAMTA1, SLCO1C1, PRRT2, SERPINB6, KIRREL1, PTPRK, MAML3, FOSB, SH3BGRL, FAM110B, DAG1, HS3ST2, GLA, CYBRD1, PTGIR, COL6A2, EID1, ARPC1A, ENTPD1, PPP1R12C, ABR, MGLL, ARHGEF10L, DDX6, SIK1, FRMD3, HSPB1, CCL2, SORBS2, NDUFA5, BTBD9, HEY2, CTTNBP2, LRRC32, TOB1, FUS, PNMA1, ZBTB7C, IQCN, HNRNPDL, TP53I11, EGR1, NBEAL1, EPAS1, NPNT, GAB2, CREB3L2, LZTS1, DNAJA1, HAPLN3, DPYSL2, SGCE, PLAC9, TWSG1, C4A, SUSD5, MTHFR

Column: pcbi.1009228.s007.xlsx-HNSCC_ALL_exceptLN-X11; pcbi.1009228.s007.xlsx-X11-Unnamed_0
Genes (353): MYL9, RBPMS2, MFAP4, SORBS2, MGST3, ACTA2, GJC1, FN1, DPYSL2, SPARC, MT1M, FMOD, CXCL12, ARHGEF17, TIMP1, C1S, PDE5A, PPP1R12A, S100A4, FSIP1, LAMB2, ESAM, VAMP2, SYNPO2, AEBP1, MAP7D3, SELENOM, FSTL1, NNMT, FAM110B, CLU, EDNRA, LGALS1, HIGD1B, FXYD1, CASQ2, CRISPLD2, GSN, SLC38A11, SOD3, COXFA4L2, ISLR, LPP, PPP1R10, CAP2, INMT, JUNB, PDE3A, AQP1, IGFBP5, PPP1R12B, IFITM3, ADAMTS1, ZSWIM4, MYLK, SPEG, PTP4A3, FADS3, CDH6, IQCN, DGKG, CRIP2, CSRP1, HSPB7, ZEB2, DSTN, ANGPT1, HSPB2, LIMS2, ASPN, IL6, TOB1, VASN, KCNE4, DBNDD2, SOX5, ACTN1, TBX2, GUCY1B1, GPRC5C, PRRX1, SGCA, ADAMTS4, ISYNA1, PLCE1, HEY2, COX7A1, CYB5R3, RYR2, TAGLN, LHFPL6, SELENBP1, ILK, COL6A2, FOSB, TNS1, TUBA1A, CACNB2, DMD, PTEN, PI15, RUNX1T1, EBF2, PDLIM3, CAVIN3, CNN1, RERGL, HIP1, VCAM1, LTBP1, ZFP36L1, HSPB1, CRYAB, NOTCH3, CLIC4, ID3, LBH, DAAM2, ZFP36, PDK4, TPM1, PTK2, MFGE8, TFPI, LDB3, ACTG2, C3orf70, HEYL, TGFB1I1, ADAMTS9, FOS, FHL1, AOC3, MOCS1, DES, RNF180, A2M, AGT, FRZB, FHL5, IFITM2, TCF4, PRRT2, PLXND1, CACNA1C, SYTL2, EDIL3, CCDC102B, PPP1R14A, LGI4, SYNE1, DKK3, OR51E1, LMOD1, SLC7A2, ADAMTS10, C1R, RBPMS, AKAP12, SH3BGRL, CLMN, RAMP1, CNN3, ITGA8, NUDT4, FRY, EFHD1, CPM, SEPTIN4, COL1A2, FAM13C, COL4A2, ARHGAP1, NR4A1, NR4A2, KCNJ8, BCL6, FGF7, HGF, CACNA1H, PARM1, MCAM, TPM4, SYNM, NUPR1, PDGFA, PCDH18, C4A, EGR1, TACC1, TWIST1, PKIG, CAV1, EPS8, MYH11, CCDC80, FAM162B, HEXIM1, RASL11A, COL1A1, RARRES2, IRF1, EGFL6, TULP2, CCN2, SERPINI1, C4B, MEF2C, STOM, SNCAIP, MAPRE2, CCL8, GPR4, USP2, NEXN, KANK2, CPED1, CPE, JAG1, PHLDA1, PDLIM7, COX4I2, ITGA7, CCN1, MYOCD, SPARCL1, PDE1A, NFIB, SETBP1, CFB, SORT1, PPP1R15A, HES1, GUCY1A1, TINAGL1, DCN, ENPEP, ATP1B2, C11orf96, PRKG1, ID4, C1QTNF1, TNS2, AKAP6, NTRK2, NRIP2, RASD1, ECM2, DLC1, AXL, ADIRF, PDGFRB, DEPP1, FMO2, EPAS1, FLNA, IGFBP7, PTGIR, MSRB3, NFIA, IRAG1, COL3A1, COL14A1, KLHL30, TSC22D1, IFITM1, IGFBP4, ADRA2A, SULF1, SORBS1, MEOX2, GJA4, ATF3, HRH2, SNCG, NFKBIZ, ZFHX3, FILIP1L, MAP1B, PRELP, ARID5B, RGS16, PLAC9, RBMS3, HSPB8, GPX3, RNASE4, IER3, RERG, KCNAB1, THBS1, VIM, FILIP1, RASL12, CRIP1, COL18A1, CSRP2, NBEAL1, ST8SIA4, NR2F2, ANGPTL1, MAP3K20, TRPC6, CDKN1A, IER2, SUSD5, TPM2, ANGPT2, NFATC4, APOLD1, TIMP3, BTG2, MYADM, CCL19, COL6A1, SMOC2, KCNMB1, BGN, EGFLAM, CCL2, RCAN2, CHRD, PLN, AVPR1A, NFASC, NTN4, CALD1, MYOM1, GEM, MGP, MT1A, DTNA, CRIM1, TCIM, PLS3, ZBTB16, JUN, RGS5, FBXO32, HSPB6, SGIP1, PCOLCE, GGT5, MRGPRF, SERPING1, MUSTN1, EBF1, LAMA4, RRAD, GADD45B, ITIH3, SUSD2, SLIT3

Column: pcbi.1009228.s007.xlsx-HNSCC_ALL_exceptLN-X12; pcbi.1009228.s007.xlsx-X12-Unnamed_0
Genes (1018): ARHGAP29, SOCS2, PIEZO1, NNMT, CAV2, ZNF549, MMP2, SMAD9, IFI27, ENPP2, RGS16, PNP, MAPK12, TSPAN14, DNAJB4, SUN1, ZNF608, PCBP2, DAB2, STING1, CD2AP, AQP1, MEF2A, ITPRID2, STARD9, CDK17, RND1, NDST1, PEAR1, TGFBR3, SULT1A3, SNX14, TEK, TREX1, PRXL2B, PALMD, RAPGEF1, UTRN, RUNDC3B, CALCRL, NFKB2, CSGALNACT1, TCEAL1, CCDC85B, DMTN, TSPAN15, GMDS, RAPGEF3, SYNE3, ZNF467, LPAR6, HRCT1, SOCS5, CLEC14A, HSD17B11, TNFRSF10C, SPTBN1, NDRG1, ADGRG1, PDGFB, SMAGP, ELOVL7, JAM2, GIMAP6, CLEC3B, CRIM1, CAV1, GPR68, RAI14, DOCK1, CYTL1, ENG, LRRFIP1, CASP4, LIMS3, NR2F2, CASP10, RCN1, GALNT15, GRAP, ESAM, RBP7, PKN3, C1orf54, INHBB, IQCK, SEMA6B, BCAM, ORAI2, BCL10, PALM, EVA1C, BAG3, MPDZ, LXN, KLF7, PLEKHG1, PDE2A, CYP1B1, GPR146, COL18A1, TES, PDE7B, MYO5C, PREX2, MATN2, KTN1, PTPN14, CNKSR3, RAPGEF4, TAL1, PLPP3, MMP28, RASGRF2, NEK3, DUSP6, AFF1, ADAMTS1, PPM1F, MARCHF3, PPFIBP1, NES, KIF19, CTSH, MARCHF2, ACVRL1, MRPL33, RGS3, PIK3C2A, CTTNBP2NL, SFMBT2, SH3TC1, PCMTD1, HIPK3, TMEM231, LIX1L, HAPLN3, HSPG2, SMAD1, HLA-DRB1, RASIP1, ADGRF5, TMEM255B, SLC1A1, ADAMTS6, PXN, NPDC1, GIT1, ACTN4, ECE1, SPRY4, FSTL1, PTPRG, A2M, ACTN1, SVIP, ID3, ANGPT2, SIN3B, SEMA6A, PDE10A, TMEM204, CD200, CMIP, ETS1, INPP1, ARGLU1, CAVIN1, NCOA7, PIK3R3, RBMS3, TNFAIP1, SLC29A1, GALNT18, TSHZ1, CLDN15, MANSC1, NEDD9, SLC35G2, DNASE1L1, RPH3AL, P2RY6, PTPRM, BMX, RELL1, FCHO2, ARL4A, CCL2, SHROOM4, DCAF5, FLT1, FERMT2, FAM219A, DYNC1LI2, FLNB, PGM5, VAMP5, MCF2L, BCAR1, SSH1, DOCK9, ADPRH, STARD8, HLA-DQB1, TIMP3, UPP1, BNIP2, TMOD2, TRIOBP, FAM124B, ASAP2, CPLX1, TMEM35B, ADD1, GIMAP2, DBN1, SNRK, RHOC, LYVE1, FRYL, LIMS1, SKIL, ARL15, SYBU, SIAE, HHEX, MECOM, NRP2, MFRP, CAVIN2, SELENOW, BMPR2, LRRC8C, PXDN, CCDC50, VCAM1, SELP, NTAN1, CD9, CERS2, NOX4, DLC1, KDR, DEPP1, DIPK2B, CD151, RAB11FIP5, PLCG2, SLC2A3, ABLIM3, ITIH5, FAM13C, GIMAP5, CCRL2, RAMP2, MALL, HLA-DMA, BTBD3, LAMC1, MPZL2, GIMAP4, MGLL, IFNGR1, NID1, RNF180, LAP3, TSPAN9, S1PR1, PTPRN2, SPTAN1, ADGRL4, IL3RA, CRIP2, THSD1, CLIC2, RAC1, DLL4, TSPAN18, MOB2, CA5B, FCHSD2, ITGA9, NFATC1, CDC37, S100A13, TSC22D1, PLSCR1, TSPAN4, ICA1, LGALS9, SERPINE1, RIPOR1, HLA-DPA1, FLNC, CDA, TANC1, C1orf115, ZNF211, SULT1C4, SH3BP2, INMT, CA8, CDC42BPB, FLOT1, RIN2, HMGN3, SERPINH1, AFAP1L1, MMRN1, RBM6, ADIRF, ARAP3, SRGAP2, GGT5, MYO15B, IL6ST, SEC14L1, CD59, ARHGEF10, JAM3, LMBR1, NOS3, TM4SF18, MCTP1, MFAP3, STC1, DYSF, ICAM1, ZNHIT1, KLHL5, EHD2, ASAP1, ADGRL2, TNS2, TMEM109, CRACR2B, SYNC, PTPRE, ANKS1A, RNF122, LRRC1, S100A16, MYRIP, SNAI1, CRTAC1, ADAMTSL2, CNTNAP3B, MTA2, IL1R1, TJP1, PTPN12, EGFL8, RPS6KA3, SULT1A4, NOP10, NFAT5, LEF1, EML3, ACSL5, LTC4S, ANKRD28, ITPR1, SYNPO, PIM3, GLYCTK, GUK1, MFNG, AHR, TNXB, COL21A1, TNFRSF10D, PTGDS, TLNRD1, DAAM1, LHX6, ITGA5, MYCT1, SEMA3A, ABLIM2, VSIG2, CASKIN2, GYPC, ALPL, CRYBG3, HLA-DQA1, UBTD1, MYOF, PECAM1, CSF3, PARVB, F2R, IL33, LRRC70, APP, NRN1, EBF3, PEA15, TCP11L2, SRP14, SLC35A1, GRAMD1A, CPNE5, MMRN2, TUT1, LRMDA, DENND11, PCDH12, PLVAP, MRTFB, TFPI, PDLIM1, NPR1, RUNX1T1, KIF9, ADAMTS4, CCL14, FBXO31, PLOD3, SEMA3F, RAB13, FKBP9, MAP1LC3A, CNTNAP3, AFDN, SNCG, CRBN, TSHZ2, WWC2, TM4SF1, CFH, MGP, WDFY1, LIMS2, RNASE1, GNA14, NHERF2, QPCT, ARSG, ACKR1, KCNN3, FILIP1, SCARF1, LCN6, MTUS1, GMFG, EPHX4, ADAM15, GATA2, CUBN, PDLIM5, SOCS3, KLF11, SLCO4A1, PRCP, CNST, NYNRIN, TPO, G6PC3, ETS2, GIMAP7, FGD5, FRMD3, CCDC3, CD99, CLDN5, AMFR, AOC3, UVRAG, LMF1, PDK4, EMCN, STAB1, RNASEK, PHACTR4, SASH1, SLC22A4, FNBP1L, SLC39A10, SEC62, VASH1, EPB41L4A, CYYR1, SNAP23, IFITM1, EPHB4, GPR4, TNFRSF6B, JCAD, ADA, DOCK4, TBCD, ZBTB16, SH2B3, ARHGEF3, TAOK2, TMEM273, HDGFL3, EMP1, TM6SF1, FAM171A1, ROBO3, FES, DDAH2, PCDH1, SHANK3, NOD1, BCAP29, SH3BP5, ROBO4, CTHRC1, UCK2, LATS2, YPEL2, PKD1L1, PIP5K1C, NAA38, TMBIM4, LRRC8A, EBF1, MEOX2, AFAP1, RAI2, PCDH17, CD74, TMEM184B, ARHGAP4, HIF1A, COL15A1, LEPROT, NOL4L, FKBP1A, NFIA, TIE1, ARRDC3, CTNNA1, LMO2, RGL2, SWAP70, HEG1, CHN1, TACR1, AGFG2, PLCG1, VWF, DPYSL2, TCIM, NUCB1, ABL2, PCMTD2, CD93, ZNF423, EXD3, CTTN, EGFL7, RAPGEF5, GIMAP1-GIMAP5, GFOD2, RHOJ, YWHAE, PRSS23, FOXC1, FGFR1, PRRG1, ACACB, TUBB6, MAP1LC3B, ARL2, GBP4, NPC2, PEAK1, HACE1, RAB6A, GRPEL2, AIF1L, FAM167B, RDX, RAB3C, PITPNC1, HYAL1, APOLD1, SLC48A1, LDB2, CARD8, CD79B, HLA-E, FGR, PDGFD, ELOVL1, IGF2, STN1, LIPA, FEZ2, THBS1, HPCAL1, RFTN2, MAP1LC3B2, CCNL2, RUSC2, TLR4, SLCO2B1, PTPRK, GIMAP1, PTPRB, CSF2RB, NRP1, BCL6B, ABCG2, PMP22, PHACTR2, ITM2A, SPRY1, KCTD12, GNG10, STC2, RIPK3, ID1, SULF2, F2RL3, SNCA, COL13A1, ASRGL1, LAMA5, CNN3, GARRE1, YWHAH, CLDN11, MSRB3, CLEC1A, TGFBR2, RASAL2, TMEM39B, COLGALT1, GIMAP8, NAA10, NOSTRIN, NFIB, RAB11A, ADM5, FLT4, MGST2, CTNND1, ZHX3, GNAQ, TAF1C, RUFY2, MSN, TRIB2, CAPZA2, FBLN2, TNFSF10, FAR2, TEAD2, BACE2, HOXD9, IGLL5, TGM2, THSD7A, COX7A1, ADAMTSL1, DNM3, IL18BP, RCAN1, TPM3, MEOX1, IGFBP4, TINAGL1, SHISA5, FRY, ITGA6, ELMO1, HTRA1, SDCBP, FMNL3, GNAI2, NOP53, PROS1, CPT1A, MSRA, PLEKHO2, SLC12A2, PLA1A, MEF2C, TACC1, FAM107A, SRGAP2C, FBN1, PRKD2, SELENON, HIP1, NOTCH1, EFNA1, GJA1, EPB41L3, CCN1, DPYSL3, EPHA4, NR5A2, PKIG, FAM171B, GIPC2, OLFM1, PLCB4, HLA-DMB, PRKCE, HYAL2, GOLM1, ABI3, SPNS2, EXOC6, ST6GALNAC3, ADCY4, PALM2AKAP2, SPARC, APLNR, KCNK5, NFATC2, CD320, MTMR6, CADPS2, GNG5, NREP, PALD1, TIPE1, SLC12A7, GRN, ATP11A, FLI1, CYFIP1, NEURL1B, SNX3, PCGF2, EDNRB, PON2, ZNF441, TCN2, SH2D3C, LMCD1, ZNF385D, CCN2, MAGI1, C2CD4B, VCAN, SYT15, PRAF2, TMCC3, POSTN, SOX18, TSPAN13, PTPN5, RGPD5, HLA-DRA, CCL23, LRRC32, DDAH1, APLP2, RNF2, CYB5R3, TBXA2R, ST8SIA4, SLC44A2, GNG11, GRB10, TMEM88, PLXND1, TCEA2, HID1, AP1S2, CTSL, TLL1, STXBP1, WARS1, TPST2, IL4R, LAMB1, SIK2, PRKCH, ARRB1, FOXP1, JMJD1C, ABLIM1, ME3, KLHL3, FNIP2, DNASE1L3, SLCO2A1, RFLNB, STOM, CAPN11, SNTB2, RBMS2, SLC25A25, TBC1D1, PLA2G4C, AVPR2, VAMP3, ST6GAL1, DUSP23, FCGRT, MCAM, FXYD5, CDC42EP3, HLA-DPB1, CEP68, RPS6KA2, GPRC5B, CPXM2, FAT4, TCF4, ADAMTS18, SNED1, ZNF366, LY96, SHC1, ECSCR, ANO2, F8, PICALM, BCR, CFI, RHOB, ATP8B1, FAM241A, RAB5C, HES1, KLF4, IGFBP7, OAF, ZNF521, COL4A2, CXCL2, MAPK3, ATG4A, PPIC, SGK1, ANGEL1, KALRN, GSN, SPTBN5, CHSY1, FRMD4A, FIS1, COL4A1, DDX17, RPGR, CPNE8, CD40, BMERB1, PLPP1, MYL12A, OLFML2A, IFITM2, LOXL2, DCHS1, CLU, HOXD8, TSPAN7, LHFPL6, CYSLTR1, PLXNA2, NECTIN2, DOK4, LAMB2, CNRIP1, CASTOR1, ITGB3, TAMALIN, MARCKS, LIMCH1, CEMIP2, PPP3CA, ABCB1, NOTCH4, NUDCD1, PDE4D, MYH9, EHD4, TSPAN12, SIGIRR, SELE, PKP4, TNFAIP2, PLSCR4, TPM4, TFF3, GASK1B, AKR1C3, PDIA5, PIK3C2B, PRKD3, FRMD4B, ATOX1, CCDC69, APBB2, JAK1, MARCKSL1, ITGA10, PDE8A, RGCC, CDH5, CAVIN3, DYNLT5, ICAM2, LUZP1, KLF2, HLA-DRB5, S100A10, KCNMB3, INSR, TECPR1, CAPNS1, CTNNB1, SCHIP1, ANGPTL2, RASSF3, FAXDC2, ELK3, TNFRSF14, DELE1, VEGFC, CERK, ASB9, WSB1, RASGRP3, RBPMS, PTBP2, MBNL2, ABCD4, ELN, RALGAPA2, LRATD2, TSPAN3, NKTR, RAMP3, EDN1, CST3, HDAC7, UACA, ATP11C, TSPAN2, CDC42EP2, CHD7, RASA4, NUMB, DIPK1B, VWA1, THBD, CLIC4, MIDN, SOX4, SERPINB6, DOCK6, PINK1, VAT1, EPAS1, URM1, PTTG1IP, ALPK3, MID2, STAT5A, RSU1, NUAK1, PKN1, CEP112, ARHGEF15, LRCH1, CD34, TNFRSF1A, NHSL1, LAMA4, ENTPD1, VIM, ENY2, ZNF30, SVIL, MLKL, TIMP1, USHBP1, ADAMTS9, MAP3K11, LIFR, ZEB1, EXOC3L1, MAP3K3, SPHK1, UBE2G2, UBE2J1, ITPRIP, CCM2L, GNS, SHE, KANK3, ERG, ACE, SH3BGRL2, ARHGEF12, TDRD10, LDLRAD2, ARHGAP31, SOX17, KCTD10, RAB12, CARD16, HSPA12B, IFITM3, ARPC1B, HECW2, SPARCL1, DNAJC3, RALB, C1QTNF5, PODXL, ABCG1, KBTBD2, FZD4, PRICKLE4, MGAT4A, TTC28, WWTR1
